Paper: PMC3518125
Gene lists read by software from the paper's tables and supplementary files (Rummagene). Names were converted to human gene symbols, whatever the organism studied; row order is not kept.

Column: supp_M112.021105_mcp.M112.021105-2.xls-REFERENCE-Unnamed_1
Caption: Figure S1
Genes (17): CYC1, TIMM13, CMC4, ATPAF2, CHCHD7, TRIAP1, OPA1, CMC2, CMC1, AGTPBP1, COX17, TIMM8A, CHCHD5, TIMM9, TIMM10, SOD1, COX19
